Paper: PMC9826517
Gene lists read by software from the paper's tables and supplementary files (Rummagene). Names were converted to human gene symbols, whatever the organism studied; row order is not kept.

Column: ANDR-10-1605-s005.xlsx-Arkusz1-Supplemental_Table_4_Information_about_studied_genes
Caption: Gene Ontology (http://geneontology.org/) and MGI, Mouse Genome Informatics (http://www.informatics.jax.org/) (Tables 1, 2, 3, Table **S4**)  Table S4 Information about studied genes  Click here for additional data file
Genes (32): AK7, CATSPER1, CFAP251, DHRSX, DNAH1, ESX1, FAM47C, FAM50B, FANCB, FANCM, FSIP2, IGSF1, KCND1, KDM3A, KIAA1210, M1AP, MEI1, MTRR, NANOS1, NR5A1, PIWIL1, TDRD9, TEX11, TEX13A, TEX14, TKTL1, TTC21A, USP9Y, VCX3A, ZFPM2, ZFX, ZMYM3

Column: ANDR-10-1605-s005.xlsx-Arkusz1-Unnamed_1
Genes (37): AK7, CATSPER1, CFAP251, DHRSX, DNAH1, DPY19L2, ESX1, FAM47C, FAM50B, FANCB, FANCM, FSIP2, GCNA, IGSF1, KCND1, KDM3A, KIAA1210, M1AP, MEI1, MEIOB, MTRR, NANOS1, NR5A1, PIWIL1, PMFBP1, QRICH2, SOHLH1, TDRD9, TEX11, TEX14, TKTL1, TTC21A, USP9Y, VCX3A, ZFPM2, ZFX, ZMYM3

Column: ANDR-10-1605-s007.xlsx-Arkusz1-Unnamed_9; ANDR-10-1605-s007.xlsx-Arkusz1-Unnamed_10
Caption: information about known chromosomal translocations or mutations (Tables 1, 2, 3, Tables S2 and **S3**)  Table S3 Single nucleotide variant (SNV) in known genes which mutation lead to spermatogenetic failure  Click here for additional data file
Genes (32): AK7, ARMC2, CATSPER1, CFAP251, DAZL, DNAH1, DPY19L2, FANCM, FSIP2, GCNA, KDM3A, M1AP, MEI1, MEIOB, MTRR, NANOS1, NR5A1, PIWIL1, PMFBP1, PPP2R3C, QRICH2, SLC26A8, SOHLH1, SUN5, SYCE1, TAF4, TDRD9, TEX11, TEX14, TSGA10, TTC21A, USP9Y
